Paper: PMC7851641
Source: Rummagene, which extracts columns of genes from supplementary tables. Genes are given as human symbols even where the study used another organism, and not in the table's order.

Column: 13205_2021_Article_2644.nxml--Cytokine_target
Caption: involved in the treatment of COVID-19 infection targeting certain cytokines are listed in Table **3**  Experimentally proved treatments available for targeting cytokinesIFN- γTNF-αIL-1IL-1βIL-2IL-6IL-8IL-9IL-10IL-18
Genes (5): IL6 IL10 IL9 IL18 IL2
